Paper: PMC13662152
Gene lists read by software from the paper's tables and supplementary files (Rummagene). Names were converted to human gene symbols, whatever the organism studied; row order is not kept.

Column: 41467_2026_77587_MOESM3_ESM.xlsx-MDS-Unnamed_9
Genes (295): RCAN2, LGALS14, GRIK1, ETV6, PTPN22, HERC2, MMP26, ARHGAP11B, BPIFB1, TRIM42, DIS3L2, NKAIN2, MYOF, GBA3, URAD, TRIM48, AQP7, PSORS1C1, CREB5, PTPN11, PDK1, UBTD2, TPM1, ROBO1, GINS3, GAGE13, TMEM181, SPATA16, DOK6, CIMAP2, RBFOX1, AGAP1, TRABD2B, LZTFL1, CAMP, TMEM266, ZRSR2, KCNK2, MYT1L, DLEC1, CCN4, MAB21L4, MMP7, IQCM, USP44, SLC12A3, RTCB, ELN, OR4D10, NEBL, PARS2, SYT7, UMOD, CFAP74, ACTL6B, COL19A1, LRP1B, GRIK3, DNAAF6, TET2, ERBB4, TIGD2, UBXN10, OCA2, SRSF2, MUC16, SYDE1, LTBP1, NAB2, PRC1, CHODL, DNER, EDEM1, GOLGA6B, CALD1, YLPM1, ZFHX4, IL3, KCNF1, SPON1, SMYD3, USHBP1, CTNND2, EPHB1, DPP10, SF3B1, PRIM2, PDE10A, C4orf50, NCOR1, ASXL1, NINL, MROH1, GPR142, NUFIP2, ANAPC1, RPRD1B, KRTAP20-2, EMC1, MSR1, ANKRD50, COL5A3, PSG6, PCMTD1, ATF7IP, USP24, ABCB5, ATP2B2, CACNA2D3, HS2ST1, RPS4Y2, CBLN4, AGAP3, TDRD3, RNPEPL1, SLC35B4, NASP, PTPRR, NEUROD6, NALCN, PTPRH, EPHA2, TMEM108, GPR78, GUCY2C, KCNMA1, STAM, DHX36, STIMATE, CDH22, EZH2, CACNA1E, MAZ, ETFA, KAT6B, THSD4, PID1, HYDIN, OPCML, ZNF146, AOAH, ARVCF, STK32C, ARHGAP26, RUNX1, GABRB2, PDE5A, MUC12, CTCFL, EFNA5, POU2F1, FNDC1, GRM5, TMEM63A, GPER1, GNB1, IPO7, FZD10, GLI3, NFYC, HID1, PLEKHA3, ADGRD1, CNTN5, CNTN6, TOP2B, NPFFR2, ZNF366, SH3BP2, LIPC, CPNE8, POM121C, HIF1AN, CITED2, MYO3B, NF1, HELZ, USH2A, SI, RYR2, EPHA8, DIP2A, NKX2-8, VWA3B, LAMA2, AGRN, PTGES2, BMAL2, OVCH1, LRBA, DOCK4, PAQR8, ABR, LIAT1, NRXN3, HEG1, KIF2B, FTCDNL1, GAB1, GKN1, PPP2R2C, WASHC1, LRRTM4, C10orf90, COL2A1, UPF2, GRAMD4, SYNE1, ARHGAP11A, ABCA13, DCHS2, AJAP1, STAG2, CYP4B1, NTRK3, CTNNA3, RGMB, GNPTAB, NBEA, TFAP2D, PRAME, KSR2, TMEM184A, MUC5B, TMPRSS11B, ATP13A4, BAIAP2, BAZ1A, CELF2, SPOCK1, SLC35D4, CEBPA, KIT, C6, TMEM131, SPATA17, TRDN, KCNB2, CASKIN1, GATA2, TBX3, COL12A1, FHAD1, RNF150, RCN1, SIPA1L2, ATP8B3, ZCCHC14, ADAMTS7, GDA, ROBO2, PANK4, PHF3, SLC9B1, KHDRBS2, NRAS, CAMK4, ASIC2, DLL1, RGMA, DLG2, CEP128, KCNK12, DNAAF9, SLC18A2, SETBP1, COX5A, MGAT4C, PSMD11, ARFIP1, LDB2, EPPK1, PCDHA5, MYO5B, BRINP1, CDH13, LGR4, KIAA1217, TMEM132C, UNC5C, PRKG1, C3orf22, CDC16, NUP43, MLXIPL, SORCS2, CHCHD3, CFHR3, TOX3, ADRA2B, ACAT2, MAPK10, SLIT3, MAST4, PLA2G4F

Column: 41467_2026_77587_MOESM3_ESM.xlsx-CMML-Unnamed_9
Genes (18): ZRSR2, EZH2, JAK2, CBL, RUNX1, NF1, NRAS, CUX1, ASXL1, U2AF1, SETBP1, KRAS, MPL, TET2, ETV6, TP53, PRPF8, DNMT3A

Column: 41467_2026_77587_MOESM5_ESM.xlsx-drugVSday44_gene_summary_analyz-id; 41467_2026_77587_MOESM6_ESM.xlsx-TETKO_count_rawdata-Gene
Genes (387): ATM, MLH3, SMARCAD1, RNF168, USP1, GINS4, RFC4, RAD50, CINP, CLSPN, RUVBL1, ERCC4, RAD51, RTEL1, PTPA, RAD17, ALKBH3, SHLD2, MSH3, RECQL5, SPRTN, WDR5, BRD8, RRM2, CNOT3, APOBEC3G, ARGLU1, EZH2, POLA2, RAD51D, FEN1, CSTF1, REV3L, SIRT1, EME2, HELB, XRCC2, PNKP, MCM8, PMS1, RNF8, RAD51AP1, RPL9, PRIMPOL, INO80, POLR3C, CUL5, SLX4IP, ZMYND11, PALB2, NSMCE1, CDK5, BOD1L1, WEE1, ETAA1, PRMT6, POLDIP3, SIRT5, DNPH1, NEIL2, KIF4A, HFM1, RPA2, ARK2C, HES1, KDM8, APEX1, NUDT18, SAMHD1, CENPX, EXO1, POLG2, ZBED3, HUS1, DNA2, ADRA1D, EGLN1, RFWD3, AIRIM, APTX, SWSAP1, RAD51C, RPAIN, UIMC1, ATRX, CENPW, POLR2M, SMC6, NSMCE4A, HLTF, CDKN3, SKA2, MPG, PSMD2, MUTYH, ZNF512B, HEMK2, FANCD2, BARD1, POLA1, RNASEH2A, BRD1, CDK9, MNAT1, ANAPC2, RIF1, SACM1L, POLD4, WDR48, GADD45G, HMGB2, RBBP8, MUS81, EMSY, SHLD1, WRNIP1, CTDP1, RAD18, POLK, MLH1, BRIP1, AUNIP, NXPE4, ACSS3, TONSL, H2AZ1, POLN, SF3B3, APOBEC1, SPIN1, SLX4, XPC, TOP3A, TREX1, CENPQ, SMC5, ZNF574, PRDM5, RMI2, TP53BP1, TDP1, FAAP24, USP39, REV1, POLD3, POLR3E, NUDT15, ENDOV, RAD23B, CDK1, XRCC1, USP16, MDC1, PRDM7, SPRN, RECQL, OARD1, KIF2B, BACH1, ALKBH1, H3-3A, RAD23A, RPA4, PSMD7, ARID1B, XRCC6, USP17L2, ERCC2, RNASEH2B, DTL, ERCC3, EXO5, POLQ, TET3, RRM1, AFG2A, NSMCE3, RAD9B, CDKN1A, SETDB1, TSC1, FAM89B, PARP1, PHF8, PARG, SETD1B, ACSS1, HORMAD1, MBD4, ASF1B, TDG, ALKBH2, ESCO2, RFC5, APOBEC3D, VCP, CENPL, POLM, CETN2, TREX2, FANCE, ARB2A, XKR7, MPLKIP, XRCC3, RUVBL2, POLR2D, ISG20, RPA3, LRWD1, DNMT1, RPL23A, FANCC, ALKBH5, HJURP, UBE2A, MAD2L2, BRCA1, FAN1, EP400, NEIL3, SMUG1, POLR2B, USP22, POLE3, RNASE1, APOBEC3H, SPO11, POLI, CHD1L, HELQ, FANCB, PAXIP1, NTHL1, MSH2, CDT1, POLL, RAD52, BACH2, ARID5B, KDM6B, NSMCE2, KAT5, FANCA, CCNE1, CCDC177, TP53, USP19, DDX46, POLE4, SCAF4, MCM10, RAD54L, XRCC4, PSMD4, POLR1B, CTU2, LIG3, POLD1, MGMT, RNASEH1, CREM, POLR2J3, FH, ORC6, FANCL, RPA1, CLUH, BLM, SLX1A, WRN, POLR2A, POLB, URB1, UNG, HMGB1, NHEJ1, GEN1, FANCI, SETX, CDC25C, ERCC1, IDH1, KIF2C, CUL4A, APOBEC3F, POLE, ING5, LIG1, POLD2, MRPL40, SHPRH, PPP1R8, CHRAC1, POLR2J2, RAD54B, MSH6, POLR3G, CTCF, RAD54L2, FANCF, APEX2, USP28, NUP62, BRCC3, FAAP20, PGD, ATRIP, FAAP100, DDB2, POLR3H, RECQL4, PIF1, POLR3F, PMS2, CIP2A, GTF2H1, GTF2B, BMI1, ATR, APLF, CENPS, CDC25B, ASCC2, TIPRL, TRIM16, SIRT3, SF3B5, AFG2B, KDM1B, MSL2, DMC1, PARP2, ZGRF1, ORC3, RAD1, TRAIP, SIRT4, ASCC3, BRCA2, FANCM, UROD, POLG, ERCC5, FANCG, RAD51B, TRAPPC4, POLR1E, NABP2, MACROD1, RNASEL, UBE2T, POLR3GL, RTF1, ERCC6, PCNA, RFC2, CDK2AP2, ZMYND8, COL20A1, HELLS, RFC3, MRE11, POLR3D, APOBEC2, TOP3B, APOBEC3A, SKA3, RFC1, ERCC6L2, RNASEH2C, TOPBP1, ACSS2, POLE2, OGG1, SNRNP200, CDC25A, POLR3A, ERCC6L, NFATC2IP, PHF12, MCPH1, NEIL1, SLX1B, RMI1, DDB1, XRCC5
